Paper: PMC3331767
Gene lists read by software from the paper's tables and supplementary files (Rummagene). Names were converted to human gene symbols, whatever the organism studied; row order is not kept.

Column: supp_db11-1306_DB111306SupplementaryData.pdf-0-Gene
Caption: Supplementary Data
Genes (8): SELL, CTLA4, IL17A, IL2, IL4, IL10, TNFRSF18, GAPDH
